Paper: PMC10921577
Gene lists read by software from the paper's tables and supplementary files (Rummagene). Names were converted to human gene symbols, whatever the organism studied; row order is not kept.

Column: 12864_2024_Article_10175.nxml-Table_2-Gene_symbol
Genes (11): SLC6A4, FMO4, ABCA12, DPEP3, KLK12, PTGES, CHST2, MYH2, LFNG, DNAJC9, PCSK7

Column: 12864_2024_Article_10175.nxml-Table_2-Gene_symbol_1
Genes (10): PFKFB3, ABCA10, EPHB6, SLC27A2, KLK11, IDNK, FPGS, TKT, COQ7, NOS2

Column: 12864_2024_Article_10175.nxml-Table_2-Gene_symbol_2
Genes (10): STEAP4, PRKCE, PSMC3IP, AMACR, IRAK2, S100A8, GPX3, NEDD9, MT-CO1, SLC26A9
